Source: Rummagene, which extracts columns of genes from supplementary tables. Genes are given as human symbols even where the study used another organism, and not in the table's order.

Genes (46): PIGR, FGF1, NDUFAF2, PCBD1, FGF2, GFAP, GSTA1, PSMA2, FBN2, POSTN, MMP7, IGF2, OLFM4, ADA, HMBS, WNT5A, LEFTY2, HNF1A, LITAF, VEGFA, GATD3, ANGPTL6, UBB, WNT3A, IL6, COL6A2, HES1, AIMP1, WNT4, IL22, COL6A3, EPCAM, IL17A, RBP4, TXN, IGF1, KEAP1, TTR, MARCKSL1, GLI1, NOTCH1, WNT2, TLR4, COL6A1, NFE2L2, CXCL8
Column: 41598_2024_76856_MOESM2_ESM.xlsx-Supplementary_fie_S2-Supplementary_file_S2_List_of_primers_used_in_this_study

Paper: PMC11512033
